Paper: PMC7351520
Source: Rummagene, which extracts columns of genes from supplementary tables. Genes are given as human symbols even where the study used another organism, and not in the table's order.

Column: Table_2.xlsx-NwCRC_Nw-Unnamed_1
Caption: (Figure 2). The complete list of DEM-DET interactions for each condition is reported in **Supplemental Table 2**  Click here for additional data file
Genes (692): MTHFD2, RANGAP1, PALB2, PSEN2, WAPL, FBXL20, NDUFA3, MFN2, PALM2AKAP2, CHCHD2, DPP9, APLP2, NME7, CD276, WDR46, MDM2, ITPRID2, SSH2, CLCN4, IFI16, RPS6KA5, SON, TANGO6, IDI1, MARF1, MEF2D, CDC42EP4, RAP2A, ARID3B, RPL23A, CA8, AMOTL2, ENTPD4, DNAJC9, LARP4, FERMT2, LRRC58, MTSS2, PHF3, DIP2C, LDLR, RHNO1, USP3, RBMX, METTL16, LDHB, PRRC2A, PUM2, KIAA0930, SUSD1, ZNF25, BRPF1, GPATCH11, CACFD1, MRPS30, TCEA1, PGAP6, ENC1, MTOR, CYP46A1, DYNC1H1, FYN, PDLIM5, REPIN1, ABHD17C, FNIP2, PICALM, HSPA4, HECTD3, FZR1, RPS3, TFB1M, ELF1, LAMA2, ODF2, B4GALT6, TIAM2, SLC11A2, GPBP1L1, TRA2A, MSMO1, SETX, TNS1, USP13, ZMYM2, RPL8, USP11, LCORL, WASHC5, ADGRD1, NADK, DPAGT1, RDX, CNOT1, OS9, GTF2F1, SPIN1, NAMPT, FGFR1, FAM20C, SENP2, TUT7, TENM3, ATP7B, EEF1D, TTC19, PCNT, FYTTD1, KAT6B, DDB1, ROBO1, CDK7, RTF1, RALGAPB, RNF146, CLDN12, BFAR, ATXN2L, GPR161, CASP8AP2, MAPK10, CCDC93, GTF3C2, DLAT, CD55, FNBP1, ALDH2, MGAT1, VCAN, CPSF7, MTHFD1L, RBM15, PCNX1, MRPL19, YIPF3, SCFD1, LPIN1, PPP6C, TNFRSF12A, ZFYVE26, ATXN2, PATL1, AZIN1, SHISA2, HES1, NPEPPS, EPC1, PBRM1, METTL8, STARD4, TOP2B, RPL6, SLC25A25, MARCHF7, BTG2, ZDHHC3, AKR1B10, VPS26C, ASAP1, ENTR1, NOP58, CCSER2, SLC2A3, IKZF4, ZMIZ1, COLEC10, LTBR, HBP1, APBB2, FBXL3, AMPD2, PRR14L, PAM, MACF1, ABHD18, USP18, GABPB1, ID4, RAB7A, ITSN2, UBXN8, IGF2, MTF2, SF3B2, ITGA3, FZD8, NAT10, IPO4, SLF2, NQO2, FBXO38, PDGFRB, NCOR2, LSM5, MYH9, JAG1, SPECC1, LRRC37B, TACC1, TMEM44, GPATCH8, MICAL3, AFF1, ANKRD17, ERO1B, MORC3, CANX, THOC5, CCNY, MLX, MARCHF2, SUFU, HNRNPC, DHX9, BAZ2A, HAUS8, TALDO1, USP34, PPIG, KMT5C, ANKRD12, ANKRD10, ZER1, GFPT1, ASXL1, RHOC, AKT1, CALU, PCID2, NUP98, TMEM62, DENND1A, PSIP1, ZDBF2, MAGED2, PSME4, NEK9, TOR1AIP2, POLG, POLL, ABCE1, REXO1, GPATCH2L, ALG8, PCSK5, GABARAPL1, SH3GL1, SMAD2, NUTF2, TRAPPC8, CITED2, CEP68, LHFPL2, ATP9A, DUSP6, PTPRM, SNX5, APEH, SP140L, P4HTM, PRP4K, SP100, FUS, TRIP11, BRAP, CCDC32, NACA, YIPF1, GTPBP4, CAMK2D, ANAPC16, CHD8, RORA, GBA2, RUBCN, AMMECR1L, GJC1, FAM53C, CREBBP, PDE4DIP, G3BP1, STAG2, GPR137B, SMAD3, EIF5, CEP120, PFKFB3, AXL, PTPN12, GNB1, TRAP1, CDK12, TMEM167A, ZNF418, RRM2B, GLMN, AKR1C2, FOXJ3, HIVEP2, ATP2C1, ATP2A2, ATP13A3, VWA5A, NPLOC4, NECAP1, ZNF611, SETD5, LCOR, ASAP2, ADAMTS9, EWSR1, CHMP3, CCNYL1, IMPDH2, NCKAP1, DMAC2, YIPF6, WDR11, EIF4A1, AFDN, TACC2, ARHGEF9, PLSCR4, PHF21A, BAG6, MAP4K4, WBP1L, ZNF526, ITGA5, EPM2AIP1, RNF6, ARID4B, CASTOR2, NSMF, SPOUT1, SMYD4, KRIT1, METTL9, EEF2, HSPA14, RNF138, VPS4B, RPS6KA3, SEC31A, PDPR, GRB10, NAA40, PUM3, CSNK1G3, TNFRSF10D, TRRAP, SGPL1, ETS2, DST, PRLR, ADCY6, RPS27L, ZNF207, SUPV3L1, DLG1, PGM1, NCAPH2, ABITRAM, ZEB2, PLXNA2, PCNX4, NDUFV1, JMY, RBM39, RRM1, WDR26, RNF217, RARA, M6PR, B4GALT4, SAMD4A, KDM6A, ST3GAL6, RNF213, ATOSA, SAP30BP, CDYL, ABCC1, IAH1, BCAT1, TMEM167B, YTHDC1, PRR14, MFAP3L, IMPDH1, EPHA4, ROCK2, NID1, AHNAK, ADAM10, PFKM, HNRNPL, NLE1, NOSIP, PARD3, FAM91A1, EMP1, MGAT5, TASOR2, ABLIM1, SHMT2, YARS1, NIPA1, SYVN1, ACVR1, HIF1AN, COL4A2, SETDB2, EML3, TRA2B, FXR1, SLC35A3, PAPOLA, HERPUD1, PSD4, KLHL28, RBM7, PSMD1, TSC1, YY1AP1, CEP350, KIF13A, FNDC3A, OSER1, LDAF1, SMC6, FRS2, ACACA, RNF150, HELZ, HARS1, LIMK1, STC2, EIF4B, ZNF609, GORASP2, EP400, TBC1D23, SREBF2, GNS, USP8, RTN4, LAMB3, STAT3, KYAT1, ZC3H7B, GSN, NSUN2, INF2, ZRANB1, HS3ST3B1, PARP14, LGALS3BP, TBCEL, LAMB2, DDX39A, ADI1, ATXN1, VPS33A, SLC35B4, TMEM185B, REV3L, RAB11FIP5, TJP2, BCLAF1, TAOK3, RNPEP, TAX1BP1, RYK, CIC, ZNF704, WDPCP, TUBB6, STAT2, GARRE1, SRSF11, GALNT2, PIK3C3, SMG7, THBS2, GRN, FGD6, SHMT1, TNIP1, BLOC1S1, TPCN1, CHD2, MOB4, UBR7, TTC3, GGA3, TMX3, ORMDL1, CNN2, NXF1, RPS2, LYSMD3, FLII, BZW2, KLC2, UEVLD, ZNF343, ZNF33A, DOCK1, USP21, ZNF618, ZFY, HSD17B12, NREP, ZNF532, PTPRU, FAM193B, FAM133B, CLINT1, SLC7A2, DGLUCY, EPS15L1, TAB2, UCHL1, LRRC20, CNP, CASC3, DMPK, CUX1, ZNF121, NOVA1, HERPUD2, ITPR3, DNMT3A, POLR3A, RAB3GAP1, POLR2A, USP42, NRDC, KMT5B, TCP1, PPP1R16B, PSD3, DUSP4, C1RL, HDLBP, EIF1, KLHL22, FBH1, KYAT3, SKIC3, ZFP62, PHB1, ADIPOR2, SEC24C, SEPTIN11, NFAT5, ANKRD11, HIPK1, ANKHD1, A4GALT, DUSP1, FAM107B, ACTN1, FARSB, CLMP, KIAA1958, ZNF44, PRDX3, PPP1R15B, ENO1, DDX3Y, AUP1, TPT1, PLOD2, UTP18, GOLGA8A, PFAS, PPT2, BMPR2, SF3A2, LYPLA2, TRAF3IP2, CAMTA2, AMFR, LMCD1, PHLDB2, ABL2, KAZN, NRP2, EIF4G1, IFT122, MX2, MPHOSPH9, FAT1, ATG12, USP32, MYCBP2, CRLS1, RPS25, LMNA, FDPS, YBX3, PCM1, PCDH18, GMPR2, GCLM, STRADB, BNIP2, EIF1AD, WDR73, RBBP8, TIMM17B, RPS4X, KBTBD11, PDE4B, MADD, CPSF6, MTR, ALAS1, SEL1L, E2F6, DNAJA4, WRN, KLHL5, FDFT1, NAV2, ZNF595, ANKRD33B, BCL7A, UVRAG, NEMF, ACSL3, ADAMTS5, IPO8, ADM, GBP3, PIH1D1, NT5E, KANK3, TTLL4, DENND2A, AGFG1, EPB41L3, RNF44, MTUS1, CHD1, SCD, POFUT4, PRDM4, TRPS1, PI4KB, CUL4A, TMOD3, FADS1, CYTH1, FBRS, COQ10B, RASSF8, ARHGAP21, P3H1, TMEM138, LFNG, LIFR, IPO5, MME, PISD, MICAL2, PHIP, ATP5MC2, RFWD3, QTMAN, RPS6KB2, NTRK2, DHRS3, HSPH1, CASZ1, FN3KRP, EFEMP1, TAF8, MCFD2, ING3, DOT1L, PSMA3, TRAFD1, HSP90B1, TRIB2, AKAP10, NAPG, CLCN3, AP2A1, ELOVL5

Column: Table_2.xlsx-Ob_Nw-Unnamed_1
Caption: (Figure 2). The complete list of DEM-DET interactions for each condition is reported in **Supplemental Table 2**  Click here for additional data file
Genes (786): BARD1, MFN2, HEMK1, MS4A1, KTN1, SUV39H2, ACADVL, BRAP, RPS6KB2, NEK9, TASOR2, CFLAR, KLHL5, ETNK1, DUSP6, TJP2, TUBB2B, SP3, SLC19A3, MPHOSPH9, CRMP1, DMTN, ZNF160, TOR1AIP2, KITLG, BMPR2, ZDHHC16, RARA, GNE, OXR1, DMD, BCCIP, TUBGCP6, TIGD7, FZR1, TBC1D2, RTF1, TPD52, AZIN1, CORO1A, CLDND1, TUBGCP2, ZNF266, CTSA, LPP, TAOK3, RBKS, CHD1, BIRC6, NAP1L1, APEH, THAP7, GPATCH8, GNPAT, NBR1, VEGFC, POLR1B, FASTK, SHKBP1, IFI27L1, TTC19, ZFC3H1, IL17REL, NAPEPLD, HIVEP2, CEP120, CDK12, TBC1D14, RUBCN, ITSN2, LETMD1, PLXNB1, PRP4K, SPTBN1, TSC1, DPAGT1, EIF2AK1, SAA2, GPBP1L1, MRPL37, SON, ANAPC5, MTHFSD, ASAP2, SMYD4, RPAP1, MARCHF5, TSPAN18, ZMIZ1, BOK, LRRC58, RBMX, ZNF30, TAF8, FBRS, FBXO36, PARP6, AHI1, M6PR, ATOSA, CEP68, SMG5, POLL, HSP90B1, RASSF8, ADCY6, COPZ1, ANKRD40, RNF152, SLC38A6, MARCHF2, TPT1, ID4, KANK3, NSD1, RPS4Y1, TLE3, MTHFD1L, DENND2A, ASCC2, FAT1, ARHGAP21, VPS33A, AK2, GNPDA1, GJC1, AP2A1, REV3L, GPX8, TRIO, MTOR, MRNIP, NFX1, TUFT1, UNC13B, NOP58, RAB3GAP1, NECAP1, WRAP73, ZMYM2, NUB1, MPI, DNAJA4, MED6, OLA1, PPP2R5C, POLR3A, UFD1, SCRIB, TRIM35, CLINT1, ADAM10, TSN, SMARCA1, NR2C2, GDE1, TRIAP1, UTY, TNFRSF14, RBM19, CCDC88A, ITPR3, GARRE1, SEC14L2, SRSF2, SPECC1, TAX1BP1, COL18A1, PPP1R13L, HAUS8, DNAJB6, SNX25, POLE, TBCEL, APC, YPEL5, UCHL1, UBB, NUP107, CSNK1D, SUMF2, ZNF263, PPP4R2, LMNA, ERAL1, LDHB, NT5E, TSPAN4, RHBDD2, TUBB6, FCGRT, AGFG1, YARS1, CTIF, ABCC1, BABAM2, PRCC, ATXN2L, NID2, BBX, WRN, NICN1, EIF3G, FAHD1, YBX3, ZNF445, RPS2, ANKMY1, CBX1, CHD3, ORMDL1, FAM193B, ARHGAP32, RABAC1, GCN1, CEMIP, STAG2, CNOT12, YIPF3, C1S, CANX, GTPBP3, BCL7C, MBD5, NCOR2, PDZK1IP1, PISD, ATP2C1, FAM234A, PCSK5, UVRAG, LITAF, GGA3, NPEPPS, ENY2, CAMTA2, USP34, RBM39, WDR46, NR4A2, MANBA, TNC, NME7, METTL9, CUX1, ATXN2, GTF3C2, PXK, SF3B2, LZTR1, IL1R1, NAMPT, PLOD3, FBXW2, MAPT, PTGES2, ZNF568, DDAH2, WAPL, ZDBF2, LIFR, ZNF33A, CCL3, PTPN12, PPARA, SBF1, SP140L, EMSY, NUDT22, GLYR1, SMARCB1, PAPOLA, KLHDC8B, CSTPP1, RALGAPB, FAM133B, MCRS1, MSMO1, IPO4, PNKP, ABI3BP, ZNF704, RORA, NSUN2, LTBR, SCMH1, INPP4B, VCL, PGGHG, C2CD3, EIF4G3, KAZN, WSB1, TNIP1, LDLR, ACSL3, TRAF3IP2, YWHAZ, EWSR1, RAD17, CNOT1, SLC30A7, NCOA3, SSH2, MICAL3, PDPR, ZNF609, ANAPC16, CHMP3, ADGRD1, CDK14, FAM91A1, DNMT3A, OSER1, GPR137B, AMPD2, MAPK7, GNB2, SGPL1, MRPS5, USP3, PSD4, MED17, KDM4C, GPD1, SERPINA1, PIN1, ASAP1, TMEM170B, PPP1R12B, NOLC1, MFAP3L, HCFC1R1, CLASRP, USP36, DIAPH1, TMEM167A, AIRIM, BMP7, NCEH1, STXBP6, AGRN, EP400, CCDC93, AMMECR1L, RANGAP1, PMP22, ANKRD17, MEAK7, SCFD1, CD46, EIF4G1, PPP4R3B, MGAT5, AUP1, SNPH, DIRAS1, RTN2, ATG2A, GABARAPL1, UQCC1, CYRIB, TACC2, SPIN1, DCAF6, SH3GL1, HEATR5A, KLF3, RACK1, PPP6C, NEIL2, SNX5, TRIT1, CCNL2, MACF1, CASC3, NEDD9, PTPRD, HSPA2, SMAD3, SEPTIN9, FSTL3, PLEKHG2, HNRNPH1, PALM2AKAP2, LHFPL2, GMFB, GAS6, ADM, PUM1, A4GALT, ANKHD1, UNG, WDR11, DYNC2LI1, USP40, TNS1, GNB1, RPL23A, CTDP1, XPO5, ABLIM1, KRIT1, RUNX1, STAT3, SBDS, CXCL12, NSFL1C, PPIH, TOR3A, ARID4B, NTRK2, MMP1, CHCHD2, PPA2, YIF1A, HGS, SLC67A2, DAB2, RIOK1, SLAMF7, PAM, PDE4DIP, DDB1, FBXO9, GCLM, NPLOC4, RALB, NUP98, PHF21A, PAN2, ASXL1, ATP9A, RAB34, MRPS30, ATP6V0C, AS3MT, SGSM2, SRSF4, TBC1D16, PPT2, RORB, NXF1, METTL16, OTUD3, LPIN2, IFT54, TAF1B, CD63, IFT122, PLEKHO2, ABHD17C, DNAJC11, AMOTL2, PSIP1, ANKRD10, GLMP, GLA, HDGFL2, PBRM1, MDM2, HLA-E, DHX9, BRD4, PLEKHG6, PIK3IP1, RFXANK, NACA, HNRNPL, ODR4, PTPRH, NAPA, LYSMD3, ZNF207, TDG, DHCR7, FYTTD1, EFEMP1, HBP1, SMARCA4, CASP7, SETD1A, INTS10, CPSF7, TNF, C18orf21, IMPDH1, DDX39A, RNF6, HSPH1, PPIP5K1, MX2, ROBO1, GTF2F1, JMJD4, GTPBP4, TRA2B, WDR4, SAP30BP, NUCLEOLIN, SRRT, ZSWIM7, ZNF608, FAM120A, ENC1, CHURC1-FNTB, TBX15, LATS2, YY1AP1, NAV2, SUPV3L1, PLK2, CUL4A, ENTPD4, RNPEP, INO80, SLC41A3, CSNK1G3, RPL6, SF3B3, PPARGC1B, DDX3Y, PIP5K1A, PSMD2, ATOX1, VCAN, GAREM1, CHD2, TRAFD1, IRF3, SMARCA2, DKC1, WDR77, MTUS1, ATP7B, MVD, PCBP2, CCNL1, LDHA, KIAA0930, SHMT2, HINT1, PRDM4, GORASP2, MAN2B1, GNS, MDN1, STK16, ABHD16A, CPEB2, NUP133, HSPBAP1, WDPCP, IQSEC2, PTPN18, PIGG, VPS45, FAAP20, USP9Y, MTO1, NDUFA2, CCDC69, LRRFIP1, GRN, ZNF142, MED26, TP53I11, ZNF714, AQP3, TRAF3, DERL2, ZNF618, EML3, ALG8, CFAP410, RBM25, NFKB1, POLG, DGLUCY, CLCN3, FYN, PIGN, GATAD2A, TANGO6, B4GALT6, CCNY, UBE3B, CHCHD7, HERPUD2, BCLAF1, FAM53C, CNRIP1, TMEM230, EMC3, DSC3, BZW2, NOSTRIN, ZNF397, CAMK2D, SLC25A5, PDE4B, POLDIP2, FNTA, NONO, CD3D, BTG2, RRAGB, ITPRID2, ZCCHC17, FAM222B, EEF2, SLC22A17, FBXL20, ZNF644, TNFRSF12A, CLIP2, FLNB, SRSF11, ANPEP, SLC35B4, PSMG1, RGCC, IMPDH2, ARHGAP5, CNTRL, USP32, PFKM, ITPA, CHKB, MARCHF7, DRAM1, SIN3B, CADM1, SAA1, GPC3, IFT80, PLA2G6, MYADM, SLC35B2, FBH1, NAB1, BRPF1, COPS5, OS9, CGNL1, NSMCE4A, BAD, AFDN, RPS16, ZCWPW1, SBF2, NDFIP2, DNAJC9, IFI44L, MEF2D, TNIP2, SLC38A10, KDM5C, IL33, COPS6, ELP5, ABL2, SEC31A, KANSL1, FMO5, RBM15, PRR14L, WDR26, PLBD2, NCAPH2, LRRC32, KXD1, OCRL, SEPTIN11, PFKFB3, METTL1, CHD8, CREBRF, TMBIM6, PPCS, ANK2, MICAL1, TENT5A, MAPK11, MIS12, ANKS1A, LARP4, ACVR1C, KLC2, ARHGAP42, FSAF1, NOVA1, NAPG, ACAP3, CCNYL1, RAB29, SETD5, CIRBP, TACC1, GLTP, VPS4B, LYPLA2, ETS2, PFKL, ATF7IP, LRRC20, GAB2, REPIN1, UTP18, EPS15L1, RBBP6, ATP13A3, CD44, SUSD1, UBP1, SLC11A2, SRSF6, ICAM2, ARHGEF9, NCKAP1, EMC1, NUTF2, USP13, EPM2AIP1, MAGED2, PNPLA2, GOLGA8A, METTL3, NTMT1, SEC16A, TCTN2, SUFU, PRRC2A, RPS3, RAB30, TMUB2, BACH1, GIGYF2, PDK4, MTA2, ANKRD13B, SYTL4, DMPK, RRM1, ZNF24, IPO5, LIMK1, MASTL, PDGFRB, CYP46A1, LIMD2, RNF217, UBXN11, FXR1, VAMP8, FDFT1, MCRIP1, PDLIM5, GLRB, ATP8B2, PCNT, RNF44, CCND3, GATAD2B, TMBIM1, GTF2IRD2, CCNT2, CNOT2, NRDC, TNFRSF10D, G6PD, GPR161, MTFR1L, SLC39A7, NSMF, PELI1, SPOUT1, PA2G4, EPC2, MSH6, PRR14, SKIC3, FAM20B, MDH1, PARD3B, SORBS1

Column: Table_2.xlsx-ObCRC_Nw-Unnamed_1
Caption: (Figure 2). The complete list of DEM-DET interactions for each condition is reported in **Supplemental Table 2**  Click here for additional data file
Genes (1012): TAF13, MAN2B1, DNAJC5, SHPRH, FYN, EPM2AIP1, DCTN4, EFEMP1, HLA-E, HGS, CCDC3, LRRC32, GCN1, SHLD2, CHD3, MTA2, ATP5MC2, PI4KB, CELSR1, CPM, OSER1, TLN1, MCTP2, PALB2, AKT1, KYAT1, NUP54, NT5C2, SHISA2, GNPDA1, MRPL28, WDR26, MGRN1, FHL1, MTOR, MBOAT2, LRRC37B, ENY2, CCNT2, TACC2, TMEM120B, NICN1, RAD17, SIRT6, ITGB2, FAM234A, FBXL20, LPIN2, ZNF513, PPP1R21, RGCC, FUBP3, ADAM10, CCDC93, PCSK5, PLSCR4, DPYSL2, CCT5, CRTC2, FTSJ3, DCAF8, ZDBF2, IFI35, LAMB3, SYVN1, PRRC2B, PHF21A, KLHL5, ELP1, AOX1, SRD5A2, PHKA2, NSD2, ZRANB1, CMIP, TNC, HDAC4, FUNDC2, FAM219A, IL1R1, CEP170, NKAP, HSPH1, SMG5, SUFU, FBXL7, ZNF207, SORBS1, SMYD2, HLTF, CALCOCO2, SGPL1, RBBP6, TBC1D20, INTS10, DST, COL1A2, LYPLA2, ATXN2, LIFR, ACTG1, WRN, TNS1, ZFY, ADAM8, TNFRSF1A, CHD2, CBFB, SLC35B2, TOGARAM2, CKMT1A, GORASP1, KANSL1, SLC11A2, TMEM62, MPHOSPH9, METTL22, CUL4B, TMEM45A, HIVEP2, FBXO36, POLR3A, NTRK2, PMP22, SH3BP2, SPHK2, FADS2, ENC1, RSL24D1, KIF13A, IL18R1, MARCHF2, BMP7, COMMD3-BMI1, COPG2, VPS4B, PPP1R16B, GOLGA8A, GNB1, NRP2, DGLUCY, WARS2, ARHGAP45, SP1, ANXA2, M6PR, MCL1, ANKRD27, PRMT9, ANKRD13C, OGDH, SIVA1, HSPA4, ABL2, PDK4, ABHD17C, CCDC91, BMPR2, GPS1, GORASP2, P3H1, FAM222B, CEP68, HS3ST3A1, LMCD1, LDAF1, NCK1, SOD2, CDK14, IFT80, VAMP8, CD63, YIPF3, DENND5B, CLSTN2, ABI3BP, KLF3, ADAMTS12, AGFG1, SELENOW, HADHB, R3HDM2, TMEM230, PDE4B, PIGW, HSD17B12, KAZN, RBM26, FDX1, USP9Y, RWDD1, EEF2KMT, METTL9, FBXO25, HNRNPM, ALDH4A1, ELOVL1, MTERF4, TSC22D3, TCF19, PPP1R15B, NAP1L1, ANKHD1, RPS6KB2, ROCK2, NOLC1, LITAF, CCNY, FYRD1, STAT3, NAPG, LRRC58, PHEX, SMARCA1, CGNL1, CRLS1, RBM39, C18orf21, RSPO3, MARCHF7, INO80, CCSER2, TUBA1A, ING3, MACF1, SLU7, ITSN2, TSPAN2, ARHGEF1, ACAD8, PIEZO1, BAG6, DMD, DENND2A, PISD, HPS1, MPLKIP, EIF1AY, PCNX1, UTY, VCL, SETD5, MTO1, EPHA4, NUP214, AHCYL1, DENND2B, PKDCC, GRN, PIP5K1A, NTN4, PTPN18, ALG8, TJP2, IMPDH2, P4HB, ZBTB3, SGMS2, USP38, RACK1, FASTK, MTSS2, APEH, TUBA1B, APLP2, PRKD2, TECPR1, MARCHF5, LSM1, OS9, PSMD1, KIAA0930, RORA, RBMS3, PRR14, TARBP1, RNMT, WDR77, NUB1, AMOTL1, ATP5PB, AKAP9, CD36, NACA, YIPF6, TRIM35, ORC3, RPS3, TCOF1, CREBBP, POLL, CAP2, GGA1, MTFR1L, DMTN, PXDN, KIAA1549L, RNF44, FAT1, WAPL, TSC22D4, NREP, E4F1, MRPS5, DLAT, NABP1, PAPOLA, SLC15A5, TRAM2, ABI2, APEX2, GADD45B, CHCHD2, SGSM3, CAMTA1, SARS2, DUS2, LIN54, DHX9, LGALS3BP, ITGA2, CDK10, IL4R, HERC4, MOCS1, HDAC7, JMJD1C, BCL7A, SQSTM1, RAB3GAP1, PRR14L, PYURF, ST3GAL1, GTF2IRD2, CNTRL, MYNN, KBTBD2, NME7, TP53I11, GSN, COBLL1, COPS8, SRRT, ORMDL1, DDX39A, DGKI, LRP3, MVD, XXYLT1, PLA2G6, PAQR5, NRDC, NSUN2, TPRKB, CNP, TAF1B, TRIM23, ANKRD33B, PA2G4, ZMIZ1, UQCC1, NXF1, MYCBP2, SCMH1, KNSTRN, THAP6, MTUS1, SEPTIN11, EEF1A1, TMEM69, TMEM184B, C19orf47, HBP1, CYP46A1, FBLIM1, FBXO9, KMT2C, ABCC1, SIPA1L2, ATP1A2, CTDSP1, P3H2, BACE1, LARP4, LY6E, ACVR1C, ZNF568, CCNI, DAB2, PRRC2A, CNRIP1, TSPAN14, MBNL1, PIGH, VMA12, MFN1, OXCT1, CES1, PPP6C, ETS2, EPB41L1, NOSTRIN, USP42, DDX3Y, WWC1, TMEM116, EIF4G1, PLEKHA1, PITPNM2, SUCLG1, RNF182, USP13, GATAD2B, NPLOC4, TRIP10, EMC3, ANAPC5, TBC1D1, CYTH1, MGAT1, CAD, GYG1, SAA2, PARD3B, OGFRL1, KIF1B, MIS12, POLR1E, RELA, RNF146, MCRIP1, JUN, LPCAT3, AGTRAP, PFAS, PTGER3, PKD1, ATP5F1B, PHTF1, AAK1, SETDB1, PHC2, SLC31A1, SEC13, NUP98, RIC8A, REV3L, SLC35A4, FGF1, SIAH2, TSPYL4, TRAF3IP2, ACAD9, MX2, RRAGD, CAMTA2, GLUL, FAM221A, RAB29, IP6K2, TAP2, TTYH3, SNPH, AMIGO2, GANAB, CASC3, TNIP1, ANKRD17, USP22, SP100, PIR, TBC1D15, PABPN1, RBM6, ERAP1, RNF138, NSMF, EEF1D, ZC3H3, ROBO1, ZNF263, LIMS1, EIF5B, KANK3, TRRAP, TMEM250, ARHGAP5, TP53INP2, RRAGB, PLBD2, AKR1B10, D2HGDH, GPR161, RTN4, SPDEF, KDM5B, NEMF, MDM4, HEATR5A, RASSF8, SPIN1, FBXL12, PCDHGC5, CFLAR, STAG2, CHMP2B, SRSF6, TNFRSF12A, SSH2, IARS1, THY1, VIM, SH3RF1, BDH1, SNX25, RPS6KA3, SRSF11, ARHGEF40, BCKDHA, TRPS1, WDR47, RANGAP1, CA8, CHRDL1, DNAJC11, MBD3, NPEPPS, SCFD1, SMYD4, FIBIN, PXN, DPP9, SIKE1, HNRNPC, NBR1, ENG, CASP3, TOP3A, RPL23A, CES2, HSPA14, FAHD1, YBX3, C1S, SLC41A1, TSPAN4, RBIS, RBFOX2, ITPRID2, ZNF33A, GLIPR2, MYD88, EIF2A, TIAM2, TMEM236, MYZAP, LAMA4, DGAT2, CRTAP, KCTD9, ZNF41, ZNF618, NAP1L4, GIGYF2, HDGFL2, MGAT5, CNOT2, F13A1, STC2, YPEL5, KIF1A, IFI27L1, LRIG1, CYP20A1, MED17, EML3, BBS4, NFE2L1, USP32, ANK2, YWHAZ, DDB1, DAB2IP, TRMU, NAV1, ATP6V0C, CIRBP, CCDC57, ERC1, TNIP2, ZCWPW1, INTS5, TUBB6, NPTX1, ENTPD4, SLC7A7, SH3PXD2A, LYSMD3, ARHGAP21, AGPAT3, UTP18, RNF6, TMSB4X, NFX1, POLR1B, SMAD3, TM9SF4, MAPT, CHEK1, CIC, GMFB, PTGS1, GARRE1, TUFT1, FBN1, WSB1, MRTFB, SLC52A2, NASP, ITPR3, ZC3H14, PDPK1, ERLIN2, EPS8, USP3, STXBP6, SAA1, TCTN2, SLC7A11, DHRS1, PXYLP1, ZSCAN31, PBRM1, SRP14, CHMP3, TRAFD1, SCOC, SH2D5, PSMA1, FAM20C, PTPRA, NECAP1, CCDC30, TANK, ATG4C, KLHL2, NUTF2, CDC37L1, CCDC25, SP140L, DDX11, CASP8, CLDND1, AMMECR1L, IPO5, B4GALT6, RAD23A, MTRF1L, TMEM44, SGSM2, SMARCB1, HELQ, PRCC, TMOD3, MAEA, PPT2, TIGD7, SUPV3L1, PTPN2, UBE2M, ITGAX, HELZ, PDHX, MRPS30, RAB34, HNRNPL, TBC1D2, MYADM, TP53BP1, CSF1R, GPATCH8, ZNF138, METTL2B, VDR, CD46, PDE8B, MBP, FBXO32, YIPF1, RFTN1, IFFO1, FSTL3, ARFGAP2, AS3MT, SLCO2B1, QNG1, TMX3, ZMYM2, ABTB1, LIMK1, METTL8, P4HA1, ACADVL, TMEM185B, PDLIM5, ASL, DNAJC13, SSBP2, MCRS1, MYOF, LRRC20, PPIH, MPI, PSD4, CLIP2, SEMA3G, LDLR, LDHB, TRAPPC8, EIF3F, EPB41L3, PRKAR1B, DNAJB1, DNMT3A, TTC19, FURIN, MORF4L1, CDYL2, MICAL3, TRIO, RASA3, DISP2, ZNF227, SALL1, HSP90B1, PPP6R2, DOCK6, MR1, TGFB3, DDR2, COPS6, DENND11, PPP1R13L, ZDHHC16, PLXNB1, COL1A1, MTHFSD, GPATCH11, SAP18, PFKFB3, CNOT1, EIF3G, GPD1, PTPN12, EPB41, RGMA, MLF2, DPAGT1, TANGO6, COL8A1, MRPL37, FOSB, FNBP1, ANKRD29, PPP1R12C, ZMYM4, NIPA2, RTF1, AP3M1, LHFPL2, PRKAG2, NAMPT, MADD, PRP4K, ECD, ZSWIM7, USP34, HS3ST3B1, NSFL1C, AAAS, LRP1, PHF3, NIPSNAP2, KCMF1, GOLGB1, ODF2, USP18, PRLR, PPIP5K1, IQSEC2, NUDT22, GNS, YARS1, SIN3A, UCHL1, EEF2, ANPEP, DIRAS1, C2CD3, PIGG, JOSD2, TNFRSF14, CHCHD7, PGGHG, PKD2, METTL3, ATG13, ANKRD40, SEC62, NFYC, NCOR2, TALDO1, SKIC3, SMG1, SLAMF7, PAM, RSF1, FCRLA, TMEM205, SLC50A1, EP400, TMEM87A, FADS1, FXR1, PSEN2, RUBCN, GPBP1L1, BRCC3, EIF1, PRSS3, FAM20B, TBC1D5, ATOSA, RPL6, BZW2, ZNF343, ZNF573, HPS4, USP36, RNPEP, SUSD1, FN1, APBB2, TUBGCP2, NAV2, IDE, HEXIM1, NOP58, FAM91A1, GGA3, CDK5RAP1, NCEH1, CDK12, GPR107, SBDS, PCNT, SLC25A37, FAM114A2, ADM, TBCEL, LSM14A, CCDC69, ANXA7, NCAPH2, SMARCAL1, ZNF761, TSC1, DDAH2, GTF3C2, CPEB2, CUX1, TRA2B, ZNF302, RPTOR, ATP9A, TMUB2, MBD5, PDPR, GPAT4, ZNF451, TASOR2, PLOD3, SNX5, GTPBP4, ALDH1A3, MYL12A, GUCD1, EWSR1, MRPS18A, CHURC1-FNTB, SBF1, POLG, MRPL44, PHLDB1, HERC6, PPIG, TRA2A, TNFRSF10D, CHD1, AUP1, PDCD10, ELAC2, MFSD12, HSP90AA1, OLA1, SAP30BP, UQCRC2, CCDC80, ASXL1, TRMT2B, TAF8, FAM120A, FAM133B, ANKRD10, PDE4DIP, GJC1, CSDE1, BRD2, AMOTL2, STK16, PRKDC, MEF2D, ATP8B1, PKM, ADCY6, ZNF609, DMPK, ST6GALNAC4, TNPO2, HERPUD2, NUP160, THRA, TINF2, HSD3B7, RRM1, TGFBRAP1, SNX9, HDLBP, DDX23, FAM193B, TOR1AIP2, CLK1, UVRAG, ZNF704, NCKAP1, FDPS, PXK, ZNF445, LAMB1, ERAL1, SNCG, DNAJB2, CPSF7, AZIN1, SEC31A, ARID4B, FAT3, EPS15L1, IFT122, NOP53, ST13, ZNF44, SPOUT1, STK35, RBM25, TAOK3, EPAS1, APCDD1, GASK1B, BCL7C, PRDM4, MAPK10, DNAJB5, EIF4G3, RDX, RGL2, ATP2C1, PNPLA6, TPT1, FLNA, CD244, WDR11, RAB40B, INPP5B, GPX3, TACC1, ADORA2B, NDRG1, RNF24, ODR4, ATP7B, TAX1BP1, TPM1, FOXO1, PIK3C3, USP40, TAPBPL, COPS7B, RAB30, PTGES2, PPWD1, FDFT1, MIER2, PALM2AKAP2, SYTL4, SHMT2, ADGRD1, QSER1, SON, SH2B1, LZTR1, CCNL2
